Paper: PMC4545873
Gene lists read by software from the paper's tables and supplementary files (Rummagene). Names were converted to human gene symbols, whatever the organism studied; row order is not kept.

Column: 12863_2015_265_MOESM2_ESM.docx-4-Gene
Genes (11): JPH3, TG, TGFBR3, AKIRIN2, FABP1, ERN1, PI4KA, CACNA1A, IGF1, SLC25A14, GLP2R
